Paper: PMC9401518
Gene lists read by software from the paper's tables and supplementary files (Rummagene). Names were converted to human gene symbols, whatever the organism studied; row order is not kept.

Column: Table_1.xlsx-Sheet1-Supplementary_Table_1_There_are_2618_genes_that_expressed_differentially_TCGA-LUAD_database
Caption: identified that the 2618 genes were expressed differentially TCGA-LUAD database ( Figure 1A , **Supplementary Table S1**)  Click here for additional data file
Genes (2284): A2M, AADAC, AARD, ABCA12, ABCA3, ABCA4, ABCA8, ABCB6, ABCC3, ABCG1, ABCG2, ABHD11, ABHD6, ABI3BP, ABLIM1, ABLIM3, ACACB, ACADL, ACE, ACHE, ACKR1, ACKR4, ACOXL, ACP5, ACSL4, ACSS3, ACTG2, ACTN2, ACVRL1, ACY3, ADA2, ADAM12, ADAM28, ADAM8, ADAMDEC1, ADAMTS1, ADAMTS12, ADAMTS14, ADAMTS15, ADAMTS8, ADAMTSL3, ADAMTSL4, ADARB1, ADCK5, ADCY4, ADCY8, ADCY9, ADGRD1, ADGRE1, ADGRE3, ADGRE5, ADGRF1, ADGRF4, ADGRF5, ADGRG1, ADGRL2, ADGRL4, ADH1B, ADM2, ADPRH, ADRB1, ADRB2, ADTRP, AFAP1L1, AFF3, AGER, AGMAT, AGR2, AGR3, AGRP, AGT, AGTPBP1, AGTR1, AGTR2, AHNAK, AHNAK2, AIF1, AIM2, AK1, AK4, AK7, AKAP12, AKAP13, AKAP14, AKR1B10, AKR7A3, AKT3, ALAS2, ALDH18A1, ALDH1A1, ALDH1A2, ALDH2, ALDH3B1, ALDH3B2, ALDOA, ALKAL2, ALOX15, ALOX15B, ALOX5, ALOX5AP, ALPL, ALPP, AMIGO1, AMOTL1, AMOTL2, ANGPT1, ANGPT4, ANGPTL1, ANGPTL4, ANGPTL7, ANKRD1, ANKRD22, ANKRD29, ANKRD33B, ANKRD66, ANKS1A, ANLN, ANO6, ANO9, ANOS1, ANPEP, ANXA1, ANXA3, ANXA8, ANXA8L1, AOC1, AOC3, AOX1, APBA2, APBB1, APLN, APLNR, APOA1, APOBEC3B, APOBR, APOC1, APOH, APOL3, APOL4, APOLD1, AQP1, AQP4, AQP9, ARAP2, ARAP3, ARC, ARHGAP11A, ARHGAP18, ARHGAP23, ARHGAP24, ARHGAP29, ARHGAP30, ARHGAP31, ARHGAP40, ARHGAP44, ARHGAP6, ARHGEF15, ARHGEF16, ARHGEF19, ARHGEF26, ARHGEF37, ARHGEF39, ARHGEF6, ARMCX1, ARRB1, ARRDC4, ART4, ASF1B, ASNS, ASPA, ASPHD1, ASPM, ATAD2, ATAD3B, ATF3, ATIC, ATOH8, ATP10A, ATP10B, ATP13A4, ATP1A2, ATP1B2, ATP6V1C2, ATP8A1, AURKA, AURKB, AVPI1, AVPR2, AXIN2, AXL, B3GALNT1, B3GNT3, B3GNT6, B3GNT8, B4GALNT4, B4GALT2, BAALC, BAIAP2L1, BAIAP2L2, BARX1, BARX2, BASP1, BCHE, BCL2A1, BCL2L15, BCL6B, BCL9, BDNF, BEAN1, BEX1, BEX4, BEX5, BHLHA15, BHLHE41, BICDL1, BIK, BIRC5, BLACAT1, BLM, BMAL2, BMP2, BMP5, BMP6, BMPER, BMPR2, BMX, BOP1, BPIFA1, BPIFA2, BPIFB2, BRIP1, BRIX1, BST1, BTG2, BTK, BTNL9, BUB1, BUB1B, BYSL, BZW2, C10orf67, C11orf86, C11orf96, C11orf97, C14orf132, C16orf54, C16orf89, C1QA, C1QB, C1QC, C1QTNF2, C1QTNF6, C1QTNF7, C1orf115, C1orf116, C1orf162, C1orf198, C1orf21, C1orf87, C2, C20orf202, C22orf15, C2CD4A, C4BPA, C5AR1, C5orf34, C6, C6orf118, C7, C8B, CA2, CA3, CA4, CA9, CAB39L, CABCOCO1, CABLES1, CABYR, CACHD1, CACNA2D2, CACNG4, CACNG6, CADM1, CALCOCO1, CALCRL, CAMK2N1, CAMP, CAPN12, CAPN5, CAPN9, CAPS, CAPSL, CARD11, CARD14, CARD16, CASKIN2, CASP1, CASP12, CASQ2, CASS4, CAT, CATSPERD, CAV1, CAV2, CAVIN1, CAVIN2, CBLC, CBX2, CBX7, CCBE1, CCDC141, CCDC167, CCDC17, CCDC170, CCDC50, CCDC68, CCDC69, CCDC85A, CCL14, CCL18, CCL19, CCL2, CCL20, CCL21, CCL23, CCL24, CCM2L, CCN1, CCN2, CCN4, CCN5, CCNA2, CCNB1, CCNB2, CCND2, CCNE1, CCNF, CCNO, CCNP, CCRL2, CCT3, CCT5, CD101, CD163, CD27, CD274, CD300C, CD300E, CD300LF, CD300LG, CD302, CD33, CD34, CD36, CD37, CD4, CD44, CD52, CD53, CD5L, CD68, CD69, CD79A, CD81, CD83, CD93, CDA, CDC20, CDC25A, CDC25C, CDC42EP2, CDC45, CDC6, CDCA2, CDCA3, CDCA4, CDCA5, CDCA7, CDCA8, CDH13, CDH17, CDH3, CDH5, CDHR3, CDHR4, CDK1, CDKN1C, CDKN2A, CDKN2B, CDKN3, CDO1, CDT1, CEACAM1, CEACAM21, CEACAM5, CEBPA, CELF2, CELSR3, CEMIP, CENPA, CENPE, CENPF, CENPI, CENPK, CENPM, CENPU, CENPW, CEP55, CERCAM, CES1, CFAP107, CFAP141, CFAP144, CFAP161, CFAP210, CFAP276, CFAP43, CFAP52, CFAP73, CFAP77, CFAP90, CFB, CFD, CFL2, CFP, CFTR, CGNL1, CGREF1, CHAF1B, CHEK1, CHEK2, CHI3L2, CHIA, CHRDL1, CHRM1, CHRNA5, CHTF18, CIBAR2, CILP, CILP2, CIMAP1C, CIMAP3, CIMIP1, CIMIP2B, CIP2A, CIT, CITED2, CKAP2L, CKS1B, CLDN10, CLDN11, CLDN18, CLDN3, CLDN5, CLDN6, CLEC12A, CLEC14A, CLEC1A, CLEC3B, CLEC4E, CLIC2, CLIC3, CLIC5, CLSPN, CLU, CLXN, CMKLR1, CMTM2, CNFN, CNGA4, CNN1, CNOT11, CNR1, CNRIP1, CNTFR, CNTN6, COBL, COCH, COL10A1, COL11A1, COL13A1, COL17A1, COL1A1, COL1A2, COL3A1, COL4A3, COL4A4, COL4A5, COL5A1, COL5A2, COL6A5, COL6A6, COL7A1, COL9A2, COLEC10, COLEC12, COLGALT2, COMP, CORO1C, CORO2B, COX4I2, COX7A1, COXFA4L3, CP, CPA3, CPAMD8, CPB2, CPD, CPED1, CPM, CPNE7, CPS1, CPVL, CPXM1, CR2, CRABP1, CRABP2, CREB3L4, CRIM1, CRLF1, CRTAC1, CRY2, CRYAB, CSF2RB, CSF3, CSF3R, CSRNP1, CSRP1, CST1, CST2, CST5, CST6, CSTA, CT83, CTDSPL, CTHRC1, CTIF, CTNNAL1, CTSG, CTSH, CTSS, CTSW, CTXND1, CX3CL1, CX3CR1, CXCL12, CXCL13, CXCL14, CXCL16, CXCL2, CXCL3, CXCL5, CXCR1, CXCR2, CYB5A, CYBB, CYBRD1, CYGB, CYP1A2, CYP24A1, CYP27A1, CYP27B1, CYP2B6, CYP2F1, CYP4B1, CYRIA, CYS1, CYYR1, DAAM2, DAB2, DAB2IP, DACH1, DAPK1, DAPK2, DARS2, DBNDD1, DCAF13, DCDC2, DCN, DCSTAMP, DDIT4L, DDO, DDR2, DDX11, DECR2, DENND2A, DENND3, DEPDC1, DEPDC1B, DEPP1, DEPTOR, DERL3, DES, DHCR24, DIO2, DIPK2B, DIRAS1, DIXDC1, DKK2, DKK3, DLC1, DLGAP5, DMBT1, DNA2, DNAAF6, DNAAF9, DNAH9, DNAI1, DNAI2, DNAJB4, DNAJC12, DNAJC22, DNASE1L3, DNASE2B, DNTTIP1, DOCK11, DOCK4, DOCK8, DOK2, DONSON, DPEP2, DPT, DPYSL2, DRAM1, DRC1, DRC11, DRC5, DSCC1, DSG2, DSP, DST, DTHD1, DTL, DTYMK, DUOX1, DUOXA1, DUSP1, DUSP4, DUSP8, DYDC2, DYNLRB2, DYNLT4, DYNLT5, E2F1, E2F2, E2F3, E2F8, ECE2, ECM2, ECRG4, ECSCR, ECT2, EDIL3, EDN1, EDN2, EDNRB, EEF1A2, EFCC1, EFEMP1, EFNA3, EFNA4, EFNB1, EFNB2, EFR3B, EGFL7, EGLN3, EGR1, EGR2, EGR3, EHD2, EIF4E3, EIF4EBP1, ELAPOR2, ELF5, ELMO1, ELN, EMCN, EME1, EMILIN2, EML1, EMP1, EMP2, EMP3, ENG, ENHO, ENKUR, ENO1, ENPP2, ENTPD8, ENTREP1, EPAS1, EPB41L2, EPB41L3, EPB41L5, EPCAM, EPHA10, EPHB2, EPHB6, EPHX3, EPHX4, EPN3, ERBB4, ERCC6L, ERFE, ERG, ERICH2, ERICH3, ERN2, ERO1A, ESAM, ESPL1, ESPN, ESYT3, ETS1, ETS2, ETV1, ETV4, ETV5, EVI2B, EXO1, EXOC3L1, EZH2, F10, F11, F12, F2RL3, F8, FA2H, FABP4, FABP5, FAM107A, FAM110D, FAM111B, FAM124B, FAM162B, FAM167A, FAM167B, FAM181A, FAM184A, FAM216B, FAM43A, FANCA, FANCI, FAP, FAR2, FAT4, FAXDC2, FBLN1, FBLN5, FBP1, FBXO32, FCER1A, FCER1G, FCGR1A, FCGR3A, FCGR3B, FCN1, FCN3, FCRL5, FDCSP, FEN1, FERMT1, FERMT2, FERMT3, FEZ1, FEZF1, FFAR4, FGB, FGD3, FGD5, FGF10, FGF2, FGFBP2, FGFR2, FGFR3, FGFR4, FGL1, FGR, FHDC1, FHL1, FHL2, FHL5, FIBIN, FIGNL1, FILIP1, FIRRM, FKBP10, FKBP11, FKBP1B, FLAD1, FLI1, FLRT3, FLT4, FLVCR2, FMO2, FMO3, FNDC1, FNDC4, FOLR1, FOLR3, FOS, FOSB, FOXA1, FOXA2, FOXA3, FOXF1, FOXF2, FOXM1, FOXO6, FOXP3, FPR1, FPR2, FRAS1, FREM2, FRMD3, FRMD4A, FRMD4B, FRMD5, FRY, FSTL3, FUT2, FUT3, FUT6, FUT8, FXYD1, FXYD3, FXYD6, FZD4, GAB1, GAB2, GABARAPL1, GADD45B, GAL, GALNT13, GALNT14, GALNT18, GALNT5, GALNT6, GALNT7, GAPDH, GAS2L2, GAS6, GAS7, GATA2, GATA6, GBP4, GCLC, GCNT3, GDF10, GFOD1, GFRA1, GFRA3, GFUS, GGCT, GGTA1, GGTLC1, GHR, GIMAP1, GIMAP4, GIMAP5, GIMAP6, GIMAP7, GIMAP8, GINS1, GINS2, GINS4, GIPC2, GJA1, GJA4, GJA5, GJB2, GJB3, GJB6, GJC2, GKN2, GLB1L2, GLB1L3, GLDN, GLIPR2, GMDS, GMFG, GMNN, GNAQ, GNG11, GNG4, GNG7, GNPNAT1, GOLGA7B, GOLM1, GPA33, GPBAR1, GPC3, GPC5, GPD1, GPD1L, GPER1, GPIHBP1, GPM6A, GPM6B, GPR146, GPR162, GPR17, GPR37, GPR4, GPR87, GPRC5A, GPRIN1, GPRIN2, GPT2, GPX2, GPX3, GRAMD2A, GREM1, GRHL3, GRIA1, GRK5, GRN, GRTP1, GSDMB, GSDMC, GSTA3, GSTA4, GSTM5, GTSE1, GUCA2A, GUCY1A2, GYG2, GYPC, GYPE, GZMH, H1-4, H2AC13, H2AC17, H2AC25, H2AC7, H2AC8, H2AX, H2BC4, H2BC5, H2BC8, H2BC9, H3C10, H3C4, H4C5, H4C8, HABP2, HACD1, HACD4, HAS1, HAVCR1, HBA1, HBA2, HBB, HBEGF, HCAR1, HCAR2, HCK, HCST, HECW2, HEG1, HELLS, HES6, HEY1, HEYL, HGD, HHIP, HHIPL2, HIF3A, HIGD1B, HILPDA, HJURP, HK3, HKDC1, HLA-DOA, HLA-DPA1, HLA-DPB1, HLA-DQA1, HLA-DQB1, HLA-DRA, HLA-DRB1, HLA-DRB5, HLA-E, HLF, HLX, HMGA1, HMGB3, HMGCS1, HMGCS2, HMMR, HNF4G, HOATZ, HOPX, HORMAD1, HOXA4, HOXA5, HOXB7, HOXB9, HOXC10, HPCAL1, HPDL, HPGD, HPGDS, HPS5, HPSE2, HRCT1, HROB, HS6ST2, HSD11B1, HSD17B13, HSD17B4, HSD17B6, HSF4, HSH2D, HSPA12B, HSPB2, HSPB3, HSPB6, HSPB7, HSPB8, HSPD1, HSPE1, HTR3A, HTR3C, HYAL1, HYAL2, ICAM1, ICAM2, ID1, ID2, ID3, ID4, IER5L, IFIT2, IFIT3, IFNGR1, IFT57, IGF2BP3, IGFALS, IGFBP3, IGFBP6, IGFBPL1, IGFL2, IGL, IGLL5, IGSF10, IGSF9, IHH, IL18R1, IL1A, IL1B, IL20RA, IL20RB, IL23A, IL33, IL33R, IL34, IL36R, IL37, IL3RA, IL4I1, IL5RA, IL6, IL7R, INAVA, INHA, INKA1, INKA2, INMT, INPP5K, INSIG1, IQANK1, IQCN, IQGAP3, IQSEC3, IRAK1, IRF8, IRX1, IRX2, ITGA11, ITGA2, ITGA8, ITGAL, ITGAM, ITGB4, ITIH5, ITLN1, ITLN2, ITM2A, ITPKA, ITPRID2, ITPRIP, IVL, JAM2, JAM3, JAML, JCAD, JDP2, JPH1, JPH4, JPT1, JSRP1, JUN, JUNB, JUND, KANK2, KANK3, KANK4, KAT2A, KAT2B, KCNA3, KCNA4, KCNA5, KCNAB1, KCNAB2, KCNE4, KCNJ15, KCNJ5, KCNJ8, KCNK17, KCNK3, KCNK5, KCNN4, KCNQ1, KCNQ3, KCNT2, KCTD12, KDELR3, KDR, KHDC4, KHDRBS2, KIAA0040, KIF11, KIF14, KIF15, KIF17, KIF18B, KIF1C, KIF20A, KIF23, KIF26A, KIF26B, KIF2C, KIF4A, KIFC1, KIFC2, KISS1R, KL, KLB, KLF10, KLF13, KLF15, KLF2, KLF4, KLF6, KLF9, KLK10, KLK11, KLK6, KLRF1, KLRG2, KNL1, KNTC1, KPNA2, KPNA7, KRT15, KRT16, KRT4, KRT6A, KRT8, KRT80, KRT81, KRTAP4-1, KRTCAP3, LAD1, LAIR1, LAMA3, LAMA4, LAMB2, LAMC3, LAMP3, LAPTM4B, LAPTM5, LARGE2, LATS2, LBH, LCN2, LCP1, LDB2, LDHA, LDLR, LDLRAD1, LEFTY2, LEMD1, LEPR, LGALSL, LGI2, LGI3, LGR4, LGSN, LHFPL3, LHFPL6, LIFR, LILRA2, LILRA5, LILRA6, LILRB3, LIMCH1, LIMD1, LIMS2, LIN7A, LIPA, LMCD1, LMNB1, LMO2, LMO7, LMOD1, LMTK1, LNX2, LOC102724971, LOXL2, LPCAT3, LPL, LPXN, LRCH2, LRP1, LRP2BP, LRRC10B, LRRC15, LRRC18, LRRC2, LRRC25, LRRC32, LRRC36, LRRC4, LRRC46, LRRC71, LRRK2, LRRN3, LRRN4, LSAMP, LSR, LST1, LTBP2, LTBP4, LY6D, LY6K, LY86, LYPD1, LYPD3, LYVE1, LYZ, MAB21L4, MACROD2, MAD2L1, MAFF, MAGEA3, MAGEA6, MAGI3, MAL, MAMDC2, MANEAL, MANF, MAOA, MAOB, MAP1LC3C, MAP3K3, MAP3K8, MAP6, MAP7D2, MAPK4, MARCKSL1, MARCO, MASP1, MATN3, MB, MCC, MCEMP1, MCIDAS, MCM10, MCM2, MCM4, MCM6, MDGA1, MDK, MELK, MELTF, MEOX2, MESP1, MEST, METTL1, MEX3A, MFAP2, MFAP3L, MFAP4, MFNG, MFSD2A, MGAT3, MGP, MICALL2, MID1IP1, MIS18A, MITF, MKI67, MME, MMP1, MMP10, MMP11, MMP12, MMP13, MMP17, MMP19, MMP28, MMP7, MMP9, MMRN1, MMRN2, MND1, MNDA, MOB3B, MOCS1, MORN5, MPEG1, MRAS, MRC1, MRGPRF, MRM1, MROH6, MS4A14, MS4A15, MS4A2, MS4A4A, MS4A7, MS4A8, MSMO1, MSN, MSR1, MSRB3, MSTO1, MT-ND6, MT1A, MT1E, MT1M, MTARC2, MTHFD2, MTMR10, MTURN, MUC13, MUC15, MUC16, MUC20, MUC21, MUC3A, MUC4, MUC5B, MUCL3, MVB12B, MX2, MXRA5, MYADM, MYBL2, MYCT1, MYEOV, MYH10, MYH11, MYL9, MYLK, MYO19, MYO1B, MYO1C, MYO1F, MYO7A, MYO7B, MYOC, MYOZ1, MYRF, MYZAP, MZB1, N4BP2L1, NAPSA, NARF, NATD1, NCAPG, NCAPG2, NCAPH, NCCRP1, NCF1, NCF2, NCKAP1L, NCKAP5, NDC80, NDN, NDNF, NDRG2, NDRG4, NDST1, NEBL, NECAB1, NECTIN1, NECTIN4, NEDD4L, NEDD9, NEGR1, NEIL3, NEK2, NES, NET1, NEXN, NFAM1, NFE2L3, NFIX, NFKBIA, NGEF, NHERF2, NHLRC4, NHSL1, NICOL1, NIM1K, NINJ2, NKD1, NKD2, NKG7, NLN, NLRC4, NME1, NME4, NMU, NMUR1, NOS1, NOSTRIN, NOTCH1, NOTCH4, NOVA2, NPM3, NPNT, NPR1, NPR3, NPW, NQO1, NR0B2, NR3C2, NR4A1, NR4A2, NR4A3, NRGN, NRN1, NRROS, NT5E, NTM, NTN4, NTNG1, NTRK2, NUF2, NUP155, NUPR1, NUSAP1, NXF3, NXPH3, NXPH4, OASL, OCIAD2, ODAD4, ODAM, OGN, OIP5, OLFML1, OLFML2A, OLR1, OMG, ORC1, ORC6, OSBPL6, OSCAR, OTUD1, OTULINL, OTX1, OVCH1, OVCH2, OVOL1, P2RY1, P2RY14, P2RY6, P3H2, P3H4, P4HA3, PABPC1L, PACRG, PAEP, PAFAH1B3, PAICS, PAK1, PALD1, PALM, PALMD, PANX2, PAPSS2, PAQR4, PAQR5, PARD6B, PARPBP, PAX9, PBK, PC, PCDH12, PCDH17, PCDHGB7, PCDHGC3, PCLAF, PCOLCE2, PCP4, PCSK1N, PCSK9, PCYOX1, PDCD1LG2, PDCD2L, PDE1B, PDE2A, PDE5A, PDE8B, PDGFB, PDGFRL, PDIA4, PDK1, PDK4, PDLIM1, PDLIM2, PDPN, PDZD2, PDZRN3, PEAK1, PEAR1, PEBP4, PECAM1, PEG10, PER1, PERM1, PF4, PFKP, PGAP4, PGC, PGGHG, PGM2L1, PGM5, PHACTR1, PHACTR2, PHKA1, PHLDA2, PHLDB2, PHYHD1, PI16, PID1, PIGR, PIK3IP1, PIK3R1, PIK3R5, PILRA, PIMREG, PIP5K1B, PITX1, PITX2, PKDCC, PKHD1L1, PKIA, PKIB, PKIG, PKMYT1, PKNOX2, PKP3, PLA1A, PLA2G1B, PLA2G3, PLA2G4A, PLA2G4F, PLAAT1, PLAC8, PLAC9, PLAGL1, PLAU, PLBD1, PLCE1, PLCL1, PLEK, PLEK2, PLEKHA6, PLEKHH2, PLEKHN1, PLEKHO2, PLK1, PLK4, PLLP, PLOD2, PLPP2, PLPP3, PLPP4, PLSCR4, PLXDC2, PLXNB3, PMAIP1, PMP22, PNPLA6, POC1A, PODNL1, PODXL, PODXL2, POLE2, POLR2H, POSTN, POU2AF1, PPARG, PPAT, PPBP, PPFIBP1, PPIL6, PPM1F, PPP1R14A, PPP1R14B, PPP1R14C, PPP1R14D, PPP1R15A, PPP1R16B, PPP4R4, PRAM1, PRAME, PRC1, PRDX4, PRELP, PREX1, PREX2, PRF1, PRG4, PRICKLE1, PRICKLE2, PRKCE, PRKCH, PRKCQ, PRKCZ, PRKG1, PRKG2, PROC, PROM2, PROS1, PRR11, PRR36, PRRX2, PRSS12, PRSS2, PRSS22, PRSS35, PRX, PSAT1, PSMG3, PTAFR, PTCRA, PTGDS, PTGER4, PTGES, PTGFR, PTGIR, PTGIS, PTH1R, PTK6, PTN, PTPN1, PTPN13, PTPN21, PTPRB, PTPRC, PTPRH, PTPRM, PTPRO, PTPRQ, PTTG1, PTX3, PUS7, PXDC1, PXMP4, PYCR1, PYCR3, QKI, QPCT, RAB11FIP1, RAB26, RAB8B, RAC3, RACGAP1, RAD51, RAD51AP1, RAD54L, RADIL, RADX, RAI2, RALGPS2, RAMP1, RAMP2, RAMP3, RAPGEF4, RARRES2, RASAL1, RASGEF1B, RASGRF1, RASGRP2, RASGRP4, RASIP1, RASL11A, RASL12, RASSF2, RASSF8, RBBP8NL, RBMS2, RBMS3, RBP2, RBP4, RCAN1, RCC1, RCN3, RCOR2, RDX, RECK, RECQL4, REEP1, REEP6, REM1, REPS2, RERG, RETN, RETREG1, RFC4, RFLNB, RFX2, RGCC, RGN, RGS16, RGS17, RGS2, RGS22, RGS5, RGS9, RHBDL1, RHBDL2, RHOBTB2, RHOJ, RHOV, RHPN1, RILP, RILPL2, RIPOR1, RMDN3, RMI2, RNASE1, RNASEH2A, RNF122, RNF128, RNF144B, RNF182, ROBO2, ROBO4, ROPN1L, ROR1, ROS1, RPL39L, RPP40, RPS6KA2, RRAD, RRAS, RRM2, RS1, RSPH1, RSPH4A, RSPO1, RSPO2, RSPO4, RTKN2, RTN1, RTN4RL1, RTN4RL2, RXFP1, RXRG, S100A12, S100A2, S100A3, S100A4, S100A8, S100P, S1PR1, S1PR4, SACK1A, SACK1D, SAMD10, SAMD5, SAMHD1, SAPCD2, SASH1, SASH3, SAXO2, SBK1, SBSPON, SCARA3, SCARA5, SCARF1, SCD, SCD5, SCEL, SCG5, SCGB1A1, SCGB3A1, SCGB3A2, SCIMP, SCN1A, SCN4B, SCN7A, SCNN1B, SCNN1G, SCTR, SCUBE1, SCUBE3, SDC2, SDR16C5, SEC14L1, SEC14L3, SEC14L4, SEC14L6, SECISBP2L, SELE, SELENBP1, SELENOI, SELENOP, SELP, SELPLG, SEMA3B, SEMA3E, SEMA3G, SEMA4B, SEMA5A, SEMA6A, SEMA6D, SEPTIN10, SEPTIN4, SERINC1, SERINC2, SERPINA1, SERPINB5, SERPING1, SERTAD1, SERTM1, SESN1, SEZ6L2, SFN, SFRP5, SFTA2, SFTPA1, SFTPA2, SFTPB, SFTPC, SFTPD, SFXN1, SFXN4, SGCA, SGCB, SGCE, SGCG, SGK1, SGMS2, SGO1, SGPP2, SH2B3, SH2D3C, SH3BGRL, SH3BP5, SH3GL2, SH3GL3, SHANK3, SHC3, SHCBP1, SHE, SHISA2, SHMT2, SHROOM4, SIDT2, SIGLEC1, SIGLEC11, SIGLEC14, SIRPA, SIRPB1, SIRPB2, SIX1, SIX2, SIX4, SKA1, SKA3, SLA, SLC11A1, SLC12A4, SLC14A1, SLC15A2, SLC15A3, SLC16A11, SLC16A14, SLC16A5, SLC16A9, SLC17A9, SLC19A3, SLC1A1, SLC22A3, SLC24A3, SLC25A10, SLC25A25, SLC25A39, SLC27A3, SLC29A4, SLC2A1, SLC2A3, SLC2A5, SLC31A2, SLC34A2, SLC35F2, SLC39A11, SLC39A8, SLC40A1, SLC44A2, SLC44A5, SLC46A2, SLC50A1, SLC51B, SLC52A2, SLC5A9, SLC67A1, SLC6A4, SLC6A8, SLC7A11, SLC7A5, SLC7A7, SLCO1A2, SLCO2A1, SLCO2B1, SLCO4C1, SLFN13, SLIT2, SLIT3, SLPI, SMAD6, SMAD7, SMAD9, SMARCA2, SMIM22, SMKR1, SMOC1, SMPDL3B, SMTNL2, SNCA, SNRK, SNTN, SNX10, SNX22, SNX25, SNX30, SOBP, SOCS2, SOCS3, SOD3, SORBS1, SORBS3, SORT1, SOSTDC1, SOX12, SOX17, SOX18, SOX4, SOX7, SPAAR, SPAG4, SPAG5, SPAG6, SPARCL1, SPATA18, SPC24, SPC25, SPDEF, SPI1, SPINK1, SPMIP6, SPN, SPNS2, SPOCK1, SPOCK2, SPON1, SPP1, SPRING1, SPRR1B, SPRY4, SPRYD7, SPTB, SPTBN1, SPTBN2, SRD5A1, SRD5A3, SRGN, SRPK1, SRPK3, SRPX, SRPX2, SSR4, SSTR1, ST14, ST6GALNAC1, ST6GALNAC2, ST6GALNAC3, ST6GALNAC5, ST6GALNAC6, ST8SIA6, STAC, STARD13, STARD8, STARD9, STEAP1, STEAP2, STEAP4, STIL, STK32A, STK39, STOM, STOML3, STRA6, STRIP2, STX11, STX12, STX1A, STXBP6, STYK1, SULF1, SULT1A1, SULT1A2, SULT1C4, SULT2B1, SUSD2, SVEP1, SYNC, SYNDIG1L, SYNE1, SYNE3, SYNJ2, SYNM, SYNPO, SYNPO2, SYT12, SYT7, TACC1, TACC3, TAL1, TAMALIN, TBC1D2, TBX15, TBX2, TBX3, TBX4, TBX5, TCEAL2, TCEAL7, TCF21, TCF4, TCN1, TDRKH, TEDC2, TEF, TEK, TEKT1, TEKT2, TENT5B, TESC, TFAP2A, TFB2M, TFF1, TFPI2, TFRC, TGFB2, TGFBR2, TGFBR3, TGM1, TGM2, THBD, THBS2, THEM5, THEMIS2, THRA, THSD1, THSD4, THY1, TIE1, TIMCC, TIMELESS, TIMP1, TIMP3, TINCR, TIPE2, TIPE3, TK1, TLCD1, TLCD2, TLR4, TLR8, TM4SF4, TM6SF1, TMEM100, TMEM125, TMEM132A, TMEM139, TMEM150B, TMEM156, TMEM164, TMEM177, TMEM178A, TMEM184A, TMEM190, TMEM204, TMEM212, TMEM213, TMEM220, TMEM243, TMEM273, TMEM45B, TMEM47, TMEM59L, TMEM63C, TMEM74B, TMEM88, TMOD1, TMPRSS11E, TMPRSS2, TMPRSS4, TMSB15A, TMT1A, TMT1B, TMTC1, TNFRSF17, TNFRSF18, TNFRSF21, TNFRSF25, TNFSF12, TNFSF13, TNNC1, TNNI2, TNNT1, TNS1, TNS2, TNS3, TNS4, TNXB, TOM1L2, TONSL, TOP2A, TOP6BL, TOX2, TOX3, TPBG, TPPP, TPPP3, TPSAB1, TPSB2, TPX2, TRAF4, TRAIP, TRAP1, TREM1, TRHDE, TRIM2, TRIM31, TRIP13, TROAP, TRPC6, TRPV2, TSC22D1, TSC22D3, TSKU, TSPAN12, TSPAN18, TSPAN4, TSPAN7, TTC28, TTC29, TTC39C, TTK, TTLL7, TTYH3, TUBA1A, TUBA4B, TUBB1, TUBB2B, TUBB3, TUBB6, TWIST2, TXNDC17, TXNIP, TYMS, TYROBP, UACA, UBASH3B, UBD, UBE2C, UBE2S, UBE2T, UBL3, UCHL1, UGDH, UGT8, UHRF1, UNC13B, UNC13D, UNC5CL, UPK3B, UQCC2, USHBP1, UST, UTRN, VAMP2, VARS1, VASH1, VCAN, VEGFD, VEPH1, VGLL3, VIL1, VIM, VIPR1, VMO1, VMP1, VPREB3, VSIG1, VSIG2, VSIG4, VSIR, VSTM2L, VSTM4, VTCN1, VWA3A, VWA3B, VWF, WASF3, WDHD1, WDR38, WDR62, WDR86, WFDC1, WFDC12, WFDC2, WFDC3, WFS1, WIF1, WNT11, WNT2, WNT3, WNT3A, WNT7A, WNT9A, WWC2, WWC3, WWTR1, XAGE2, XDH, XKRX, XPR1, XRCC2, YBX2, ZBED2, ZBTB16, ZBTB4, ZBTB47, ZC3HAV1L, ZCCHC24, ZDHHC9, ZEB1, ZEB2, ZFP36, ZFYVE9, ZMYND10, ZMYND15, ZNF106, ZNF217, ZNF239, ZNF331, ZNF366, ZNF385B, ZNF423, ZNF692, ZP3, ZWINT, ZYG11A
